Gene lists read by software from the paper's tables and supplementary files (Rummagene). Names were converted to human gene symbols, whatever the organism studied; row order is not kept.

Genes (8): KCNMB1, KCNMB2, KCNMB3, KCNMB4, LRRC26, LRRC38, LRRC52, LRRC55
Column: fphys-07-00248.nxml--Gene_symbol
Caption: homotetramers made up of pore-forming α subunits which are encoded by a single gene (Slo**1**)  BK auxiliary subunits in glomerulusKCNMB1KCNMB2KCNMB3KCNMB4LRRC26LRRC52LRRC55LRRC38

Paper: PMC4915313
